Source: Rummagene, which extracts columns of genes from supplementary tables. Genes are given as human symbols even where the study used another organism, and not in the table's order.

Genes (5): ALKBH5 METTL14 FTO METTL3 WTAP
Column: 41467_2023_36747_MOESM3_ESM.xlsx-Figure1-Unnamed_2

Paper: PMC9977869
